Source: Rummagene, which extracts columns of genes from supplementary tables. Genes are given as human symbols even where the study used another organism, and not in the table's order.

Genes (32): AKAP13, ANKRD44, BICC1, C17orf75, CDC42BPA, DLGAP2, ERCC6L, ESF1, FBXO38, FKBP5, GALNT6, GRK5, HMG20A, IFI27, INPP4B, KAT2B, KIAA2012, LIPC, METTL24, MIA3, MYH10, ORMDL3, PARP14, PHACTR3, PHLDB3, PITPNC1, PPP1R16A, PPP1R18, SLC35F4, SPATS2L, TRAPPC9, TRIM22
Column: 13148_2024_1699_MOESM1_ESM.docx-3-Supplementary_Table_4_The_DMPs_unique_to_LN_group_top_30_2

Genes (70): ABLIM1, ACTN1, AFF3, ANKRD33B, ANXA2, BCL2L14, BHLHE40, BTG3, CACNA2D2, CAMK4, CDT1, CFL2, CHI3L2, CHN2, CITED1, CMPK2, DDR1, DZIP3, EDAR, EIF2AK2, EPSTI1, ERCC6L, FADS2, FAM13A, FCN1, GIMAP8, ICAM5, IFI27, IFI44, IFI44L, IFIT1, IFIT3, IL13RA1, IMPG2, KIF19, LGALS9, LMNA, LRRN3, LY6E, METTL27, MMRN1, MTUS1, MX1, MYOM2, NDFIP2, NRG1, NUCB2, PARP9, PDE7B, PERM1, PIP5K1B, PLEKHG7, PLSCR1, PLXDC1, PTPDC1, RBM20, RNF144B, RSAD2, SARDH, SEC61G, SLC49A3, SMIM18, SPATS2L, SYNJ2, TNFRSF9, UMODL1, USP18, ZBTB16, ZFP36, ZNF215
Column: 13148_2024_1699_MOESM1_ESM.docx-4-S-Table_5_correlation_of_gene_expression_and_DNA_methylation_in_LN_group_and_SLE_group_1

Genes (89): ABCA13, ADAM21, ADARB2, AGRN, ANKRD33B, APLP2, ARHGEF10, ARHGEF4, BCL2, BICC1, CD86, CDK14, CHST15, CIMAP1B, CLEC1B, CMPK2, COL5A3, CSGALNACT1, CUBN, CYBB, DCHS2, DDX60, DDX60L, DENND2B, DHX58, DLGAP1, DRAM1, DZIP3, EIF2AK2, ENTREP1, EPSTI1, FAM13A, GALNT13, GPR55, HELZ2, HERC5, HERC6, IFI44, IFI44L, IFIH1, IFIT1, IFIT2, IFIT3, IFIT5, IL5RA, IQSEC3, IRF7, ISG15, KCNJ15, LAP3, LGALS9, LILRA3, LMO7, LTBP1, LY6E, MTUS1, MX1, NFASC, NOS2, NRG1, OAS1, PARP9, PGGHG, PLCB4, PLSCR1, PRR16, PTGFR, RBM20, RSAD2, RUFY4, SLC1A7, SLC30A8, SLC49A3, SPATS2L, STAT1, SYNJ2, SYTL2, TCERG1L, TCF7L2, TMEM132D, TNFRSF21, TNS1, TPD52, TTBK1, UBE2E2, USP18, WNT5B, WNT6, ZEB2
Column: 13148_2024_1699_MOESM1_ESM.docx-5-S-Table_6_correlation_of_gene_expression_and_DNA_methylation_in_SLE-NKI_group_1

Paper: PMC11290231
